Paper: PMC11045757
Source: Rummagene, which extracts columns of genes from supplementary tables. Genes are given as human symbols even where the study used another organism, and not in the table's order.

Column: 41467_2024_47102_MOESM1_ESM.pdf-22-ATAD2A
Genes (9): ATAD2B, BAZ2A, BAZ2B, BRD1, BRD7, BRD9, BRPF1, BRPF3, CECR2

Column: 41467_2024_47102_MOESM1_ESM.pdf-22-ATAD2
Genes (13): ATAD2B, BAZ2A, BAZ2B, BRD1, BRD2, BRD3, BRD4, BRD7, BRD9, BRDT, BRPF1, BRPF3, CECR2

Column: 41467_2024_47102_MOESM1_ESM.pdf-23-Treatment
Genes (41): AK4, CCND3, CDK6, COBLL1, DDN, DDX10, DDX21, DHODH, DKC1, EEF2KMT, ESRRA, GEMIN5, GLRX5, IMP4, INHBE, IPO13, JMY, KATNB1, LDB1, LRP8, MAK16, MARS2, MYC, NEUROD1, NFKBIE, NIP7, NOL6, NUFIP1, PAQR5, PDCD2, POLR1B, POLR1G, PPAT, PUS7, RRP1, RRP9, SLC16A1, SOWAHC, TBCC, TRMT61A, UTP15

Column: 41467_2024_47102_MOESM1_ESM.pdf-27-Treatment
Genes (35): ADAM11, ANKRD65, ARHGAP27, CFLAR, COBLL1, CROCC, DDN, GPR61, HMGCS1, HRK, INHBE, ITGA4, LIG3, LIN28B, MEX3A, MRPL3, MVK, MYBBP1A, NDC1, NEUROD1, NFE2L3, OLFML3, PRDM10, PTPA, RAD51D, RBMX, RBMXL1, SFPQ, SOX2, SPRYD4, TFAP4, TIMCC, TTC27, VPS52, ZMYND8

Column: 41467_2024_47102_MOESM1_ESM.pdf-35-MYC
Genes (16): ABHD15, CCND3, IGSF3, KCNH6, LRP8, PAQR5, PGM5, POLR1G, PUS7, RRP9, SKP2, SLC10A7, SOWAHC, TBCC, TLE3, UNC119
